Paper: PMC2481424
Gene lists read by software from the paper's tables and supplementary files (Rummagene). Names were converted to human gene symbols, whatever the organism studied; row order is not kept.

Column: gb-2008-9-6-r92-S1.xls-1_Total_by_mean-Unnamed_2; gb-2008-9-6-r92-S1.xls-5_Total_by_median-Unnamed_2; gb-2008-9-6-r92-S1.xls-6_Sort_by_SUM-Unnamed_2
Caption: The following additional data are available. Additional data file **1**  Additional data file 1Growth inhibitory activity of all shRNAs used in this study, statistical analysis, and list of hits  Click here for file
Genes (891): RPGRIP1 TNS2 CALM1 BRD4 AKIP1 LMTK2 PLD1 JUN FASTK ELP1 ERBB4 DYRK3 MAP4K4 DYRK1B DVL1 CINP TYRO3 FOXO4 AKAP14 MAP3K2 PRKACA TRPM7 SRPK3 CDK2 PRKAG1 MAP3K20 ACACB MAPK6 MOB3A PDPK1 CKM BMPR1A CNKSR1 GZMB RIOK2 NME5 MAPKAPK3 EIF2AK2 SKAP1 RXRB SYT14 TSKS GPSM2 SOX2 MAP3K1 PIP5K1A PIM1 DDR1 AK1 SGK3 CYLD PDGFB DCC UCKL1 NEDD4L PACSIN1 MINK1 NRAS CILK1 SPEG SMG1 CLK4 INSRR STK16 MSH5 AKAP11 EIF2AK1 WNK4 PRKCD DNAJC6 PLCB3 DYSF FASN MASTL AKT3 IGF1R ROCK1 CSNK1A1L MAP4K1 CALM2 INSR MRE11 XYLB CDKL1 TIE1 GSK3B ACVR2B PIP4K2B APPL1 TTBK2 AKAP10 NAGK MAGI1 NTRK1 PIK3R4 HCAR2 E2F1 PHKG2 PPP1R17 MAP2K5 CSNK1G2 FXN RET PRKDC WEE1 CHEK2 MST1R ACVR1B STK32B NME3 RPS6KA1 TAOK2 NME7 DCK EPHB4 CSK DVL2 DGKB GCKR RBL1 MERTK TWF1 NPR2 STK35 PGK1 DTYMK EPHB6 PLAUR PXK FOXO1 TTBK1 MAPK9 BRAF EPHA5 AKAP7 TBK1 FLT1 SHH FGFR4 PIP5K1B MAP4K3 LIG4 EPHA8 SRMS ALK CDK6 CHKA HECW1 DGKG HCK CTDSPL RIPK3 NEK4 PANK2 NF2 FUS GZMA PTPRT PSKH1 RPS6KL1 PAK6 CDC7 GSC DGKZ CSMD1 AKAP9 DAPK1 HIPK2 AKAP8 PRKD3 DLEC1 CSNK2A2 MOB3B ROS1 MAP3K10 PIK3CG ILK FN3KRP PRP4K BTK JAK2 CDK11A STK17A DMPK EGLN3 MAPK8 HSPB8 PHKB ADK DYRK1A PPP2R5B HUNK SYT2 AMHR2 EPHA4 TESK2 CRKL RXRG PPM1E PIM2 IRAK3 GTF2H1 CAMK1G CDC42BPG FAS CAMK2B CDK12 SLK RASA1 RPS6KA2 AK2 RCSD1 CSNK2A1 MAPKAPK5 DAB2IP MAP2K2 PACSIN3 EIF2AK3 ETNK2 CHKB GNE IRAK2 PLA2G4B PRKCI LRRK1 ZC3HC1 LIMK1 CDK10 CCL2 RPS6KA6 PAK3 PPP1R12C RPS6KB2 MAPK11 NR1H4 FLT3 ACVR1C SF1 HASPIN TAOK1 GUCY2F DOCK4 EPHA2 CDK15 CERK CDKL2 MAP4K2 TEX14 NUAK1 WHR1 PRKACB MAPKBP1 CAMK2D MCTP1 IHH PIK3C2G PTK2 TTN MAP3K6 PDGFRA PTH1R ANKK1 ADCK5 MAK MAX MORC1 TNNI3K PRKCSH PMS1 PNCK KHK TRAF3IP3 DDR2 PPP1R13B PRKCB MOB3C ERBB2 JAK1 STAC3 PAK1 DHH ULK2 CAMK1D MAP3K7 MAP3K13 RACK1 EEF2K MAPK8IP3 SYT11 RPA2 CIT PRKCH ADCK1 HIPK4 CDK5R1 ROR1 PIK3C3 PRKG1 CSNK1G3 PDK4 FCSK STRADA GK2 PAPSS1 TESK1 ACP4 CERT1 CMPK1 PCK2 HSPA5 LMTK1 GMIP MOS LRRK2 SYT16 ABL1 PLCL1 STRADB INPP4A TPK1 NEK7 STK39 GGT7 RPS6KA4 WNK3 EPHA1 AKAP4 MAP3K4 STK24 AK5 TAF1 MAPK12 PINK1 DYRK2 PIP4K2C NEK9 PPM1F ITSN2 PRKG2 PASK KSR2 PFKFB4 CSNK1G1 MAP2K1 GK CHUK GLI2 DKC1 PIM3 BUB1 KIT PPP1R1C ERN1 CPNE2 TGFBR2 FGR ELAC2 CDKN1B RIPK1 UGP2 MPP3 MAPK14 PFKL CTDSP2 MARK3 DOK1 EPHA10 PANK1 EGLN1 TGFA MYO3A OTOF EXT1 RXRA PDK2 PKMYT1 ITPKB DGKD INPP4B DAPK2 LYN HNRNPA2B1 FGFR2 MPP2 RASA2 TJP2 OBSCN CAMK2G FER MAP3K5 SKI BMX PTBP1 PHKA1 TYK2 ROCK2 GALK1 LATS2 PDGFRL MAP2K4 KIDINS220 NF1 STK36 STK38 MAPK3 PLCD1 STK26 SCYL1 SUZ12 FLT4 PTPN21 ARHGAP29 DGKA CCNB3 MAP2K7 CDC42SE2 MATK CDK9 PPP2R5A XRCC6 DAPK3 RASAL2 NEK2 TAOK3 MAPK8IP2 ALPK3 MAPK13 STK38L TXK PFKP ATR CSF1R PLCB2 PBK PIP5K1C SH3KBP1 EGFR HGS PRKRA TNK2 VHL NME6 PSKH2 HSP90AA1 NEK6 RASSF5 BRD2 MAP2K3 MCTP2 STYK1 CSNK1E PRKCZ MADD AURKAIP1 DUSP10 PCK1 TEP1 TRPV5 PFKFB1 PRKAR1A CDK4 GALK2 CLK3 DLG2 RBL2 CDK7 MAPK10 SOCS5 GRK2 MAP4K5 STKLD1 PFKFB2 PRKAG2 PTCH2 MKNK2 MARK2 PLK3 EPHB1 BMP2K PDIK1L ATM PFKM AURKA GUCY2D SDHD PLCD4 TEC GUCY2C SYTL5 STK31 PPARD RIPK4 PMVK LCK RPH3A RFK HRAS PRPS1 HK3 TRPM6 BRD3 UCK1 LMTK3 PLK2 DMBT1 PLCL2 BRCA1 PPARG TP53RK RPS6KA5 PAK4 DLG4 PRKD1 ITSN1 ALPK1 ARHGEF25 PLK4 ACVR1 MAPK1 CDK13 PIK3CD PLCG2 PDK1 ITPKC TRIB3 RPS6KB1 PAK5 DGKE DGKQ RIMS1 CDC42BPA PANK3 PRKCG ROR2 SHPK NUCKS1 TRPV6 THBS1 MAPKAPK2 FLT3LG IBTK PRKAR2A BCL2L11 SNAI3 TSSK2 PAK2 PDXK MAP3K9 INPP5D DGKH CDK14 PPARA MYO3B AKAP8L SMARCB1 SYT4 GSK3A RPS6KC1 PI4K2A PRKAA1 PLCB4 ESYT1 FRK MARK1 CIB3 WNT1 TINF2 TAB1 NR1I3 CDK19 SLC67A1 MAPK7 CCR2 EPHA6 DCLK1 TK2 WTAP EPHA7 VRK1 NEK3 ZAP70 PANK4 CDK3 YES1 TNFRSF11B VRK2 MELK AKT1 ADPGK LATS1 GRK6 AURKC CPT2 PKN1 PLCB1 PRKCE STK33 NRGN MAP3K11 MAP3K12 NRBP1 CPNE1 PPP1R14D JAK3 PGK2 GAK CDK20 UNC13B CDK11B AK3 COL3A1 PIN1 PIK3R2 TRIO CDKN2A DUSP14 DNA2 MLST8 AKAP12 MKNK1 HIPK3 FGFR1 RPS6KA3 KSR1 ZMYND8 CKB MET PACSIN2 BCR IPMK EXO1 SYT5 BCKDK PRKAB2 VAV1 MYC AKAP13 ALPK2 BRDT ACVRL1 AK7 PIK3CA RIC8B MAP3K8 PKM PRKAG3 NME1 SRPK2 PRKX MAGI3 TNIK MOB1B NEK8 KDR CAVIN3 MVK ESR1 MAP2K6 PIK3CB MTOR ULK1 ITGAV NLK CKMT2 MAP3K3 PIP4K2A STK11 MPP1 NEK11 CAMKK1 CDK5 IP6K3 FN3K AAK1 PIK3AP1 RGS3 BRSK2 EXOSC10 BMPR1B IP6K2 SNRK PSMD14 LIMK2 EPHA3 RPA1 LTK SYK PKLR TERF2IP NTRK2 CAMK2A MAPKAP1 PRKAR1B SGK2 STK17B DGUOK RIOK1 STK3 TRIB2 PRKCQ CDKN1C NME4 CLK2 MLH3 MAST4 PHKA2 ELAVL4 TAF1L NTRK3 ACVR2A PTK2B ITPKA ITCH NUAK2 C17orf75 PDGFRB RAF1 CDK16 TIAM1 NME2 AKAP6 PTP4A3 PPFIA4 AKT2 PHKG1 GKAP1 NRK CDKL4 CBL CAMKK2 ITK TSC1 MANF AXL MUSK PTPRN2 CNP FGFR3 TK1 RASA3 ARHGEF2 IGBP1 BLK RNASEL RPTOR CDK8 ADCK2 CALM3 HGF STK32C WIF1 STK25 DYRK4 TSSK3 XRCC5 SOD1 TRIB1 RYK CKS1B OXSR1 HK2 STK32A CERKL CKS2 DUSP12 ITPK1 MAST3 MORC3 PPP1R14B EXT2 ENDOG EPHB2 TNK1 MAPK15 CDC42BPB CLK1 VRK3 RHEB UHMK1 GRK3 ARF1 CAMK4 WNK1 WWP2 TDP2 SSH1 RBKS MAPK8IP1 ABL2 MAST1 ITGB3 POT1 PIK3R5 TWF2 PICK1 ALYREF CHEK1 HK1 GRK5 DLG1 TYROBP PHACTR3 CDKN2C EP300 PKIG TLK2 RIPK2 LAMTOR3 AURKB CASK SMG6 MAST2 CD40 MYLK2 BUB1B FES IRS1 ETNK1 PKN2 MOB1A STK4 WNK2 TTK TSSK6 NEK1 CSNK1A1 GCK IRAK4 KAT7 CAMK1 DGKI PTK6 CDK18 PIK3C2B PRPS2 MAPK4 FYN RUBCN ACP6 PLCZ1 CDH1 ARAF ERBB3 MYLK EPHB3 GRK1 DSTYK UCK2 GRK4 PIK3R1 PTK7 MAP3K14 FIGN PI4K2B CSNK1D CDKL5 PIK3R3 NR1I2 BMPR2 AKAP3 PRKD2 TEK MBIP PDP1 STK11IP REL STK10 PIK3C2A PRKAA2 IKBKE CIB2 COQ8A PLK1 PTPRU CPNE3 MSH2 MYOF IRAK1 KRAS PRKCA SCYL3 SIK2 MYO9B CDK17 AKAP5 TGFBR1 PRKAR2B GUK1 TLK1 CDKL3 RIMS4

Column: gb-2008-9-6-r92-S1.xls-2_Sort_by_P_in_HT1080-Unnamed_2
Genes (84): PRPS1 CSNK1E MAPK14 IKBKE GMIP JUN MAPK1 CPNE1 TAOK3 EIF2AK2 PIK3CD E2F1 SCYL3 MKNK2 BMPR2 INSR CDK6 GZMB MAPK11 FOXO1 ILK CDK3 TERF2IP TIAM1 CKM MANF ABL1 DUSP14 PTPN21 CCNB3 PIK3AP1 AAK1 WWP2 ELAC2 ITK BLK CDH1 MAP2K3 FLT3 KRAS SKI TRPV6 MAP3K7 ADK PPP1R17 PPP1R14D DYSF MTOR PAK5 DOCK4 XRCC6 RIPK2 BRSK2 TRIB1 GSK3A YES1 UNC13B HSP90AA1 PRKD2 FOXO4 PIK3CB LCK AKT1 NME1 TRPV5 DKC1 WNK3 TNFRSF11B ENDOG NF1 EP300 MAP3K8 RAF1 STK24 BTK RHEB CERKL ACVR1 MYOF TAB1 CAMK2G SOD1 CHEK1 CDKL2

Column: gb-2008-9-6-r92-S1.xls-3_Sort_by_P_in_U2OS-Unnamed_2
Genes (134): CDK4 PINK1 IHH EPHB2 PIK3AP1 SNAI3 JUN FLT3 NF1 CDK6 RIC8B ARF1 EGFR FOXO1 TERF2IP FIGN MAX PRKD2 PHKG1 PLCL1 TXK NME2 C17orf75 CHEK1 DCC BRSK2 STRADB GSK3A CKM FOXO4 IBTK TEC PRKG1 DOCK4 GZMA RPS6KL1 PPP1R13B WNK3 IKBKE MCTP2 PRKDC INSR AKT1 XRCC6 CYLD PIK3CB AKT3 VHL CSNK1E HK3 STRADA PLA2G4B EPHA5 PTCH2 ABL1 TIAM1 DLG2 ACVR2B YES1 WNK4 PMS1 MAPK1 MTOR VAV1 DSTYK ELAVL4 PPM1E ITK EIF2AK2 PPP1R14D ENDOG GALK2 RIMS4 AKAP11 CDC42BPA CAMK2G FAS HIPK4 CMPK1 PHKG2 TAOK2 EP300 CERKL MAP3K13 PDGFRL NEK8 EXO1 GUCY2D RHEB DDR1 EPHB3 TP53RK RPTOR PLCB4 APPL1 TSC1 PPP2R5A MAP3K14 SOD1 CDKN1C PIK3CA FRK SGK3 DGKD XRCC5 NME5 SDHD CDK8 GZMB CBL SMG1 MAP2K6 EPHB1 THBS1 DKC1 IRS1 EPHA7 CPNE1 EXOSC10 MAP3K8 MAPK13 ADK GMIP MAP2K5 POT1 AURKA STK32C CCNB3 CAMK1 PIK3CG IGF1R TLK1 TAB1 PIK3R2

Column: gb-2008-9-6-r92-S1.xls-4_Common_hits-Specific_to_HT1080
Genes (41): MAP2K3 UNC13B TNFRSF11B TRIB1 BTK WWP2 MAPK11 MAP3K7 PPP1R17 CDH1 HSP90AA1 LCK MYOF MANF MKNK2 PIK3CD ELAC2 AAK1 NME1 DUSP14 RIPK2 DYSF TAOK3 RAF1 CDK3 TRPV6 PTPN21 MAPK14 PAK5 KRAS STK24 SKI BMPR2 SCYL3 PRPS1 TRPV5 ACVR1 BLK ILK CDKL2 E2F1

Column: gb-2008-9-6-r92-S1.xls-4_Common_hits-Specific_to_U2OS
Genes (91): ARF1 CDK4 MAP2K6 VAV1 PINK1 TXK MAP3K13 CYLD PLCL1 GALK2 TP53RK SDHD STRADA MAX DSTYK PRKDC AKAP11 MAP3K14 WNK4 NME5 SGK3 DCC TLK1 CMPK1 RIC8B MAP2K5 EGFR EPHB1 CDC42BPA CAMK1 GUCY2D SMG1 PHKG2 STK32C PHKG1 RIMS4 EPHA5 HK3 FRK EPHB2 SNAI3 PPM1E MAPK13 PMS1 THBS1 C17orf75 CBL XRCC5 NME2 RPTOR PPP1R13B DDR1 APPL1 FIGN IHH TAOK2 ELAVL4 PPP2R5A HIPK4 STRADB PIK3CG IRS1 AKT3 EXO1 PDGFRL FAS ACVR2B VHL TSC1 PTCH2 MCTP2 TEC EPHB3 PLCB4 CDK8 IGF1R CDKN1C GZMA PLA2G4B EPHA7 PRKG1 PIK3CA DLG2 EXOSC10 AURKA DGKD PIK3R2 RPS6KL1 POT1 NEK8 IBTK

Column: gb-2008-9-6-r92-S1.xls-4_Common_hits-Common_hits
Genes (43): MAP3K8 GMIP MAPK1 CAMK2G TERF2IP ABL1 ITK DOCK4 AKT1 CHEK1 EP300 JUN RHEB ENDOG XRCC6 YES1 PPP1R14D DKC1 SOD1 MTOR GSK3A WNK3 IKBKE FOXO1 TIAM1 BRSK2 NF1 TAB1 GZMB PIK3CB FLT3 FOXO4 CCNB3 CDK6 CSNK1E CKM CERKL ADK PRKD2 CPNE1 PIK3AP1 INSR EIF2AK2
